Gene lists read by software from the paper's tables and supplementary files (Rummagene). Names were converted to human gene symbols, whatever the organism studied; row order is not kept.

Genes (18): AHNAK2 DGKQ STAT4 CD247 TNFAIP3 GSDMA DDX6 ESR1 IRF8 SLC12A5 NAB1 PRDM1 IL12RB2 TNIP1 IL12RB1 NFKB1 CSK ATG5
Column: 2433-3298-9-1-0001.nxml-Table_2-Gene_locus

Paper: PMC12889322
